Paper: PMC9083503
Source: Rummagene, which extracts columns of genes from supplementary tables. Genes are given as human symbols even where the study used another organism, and not in the table's order.

Column: RA-008-C8RA04958K.nxml--Sample
Caption: of the detailed device parameters including Voc,def (Eg/q − Voc) is also presented in **Table 3**  Summary of detailed device parameters for (Cu1−xAgx)2ZnSnSe4 solar cells with different Ag doping levelsC0C2C3C4C5C6
Genes (5): C4A, C5, C3, C2, C6
